Gene lists read by software from the paper's tables and supplementary files (Rummagene). Names were converted to human gene symbols, whatever the organism studied; row order is not kept.

Genes (22): ARID1B, ATF3, ATM, ATR, CDKN1A, CHEK1, DUSP1, ETAA1, FGF4, FOS, GADD45B, GAPDH, ID2, MLH1, SMARCA4, SMARCB1, TOP2A, TOPBP1, TP53, TP53BP1, XPC, ZMYND11
Column: cancers-12-00905.nxml--Gene
Caption: ARID1A gene locus by PCR. For genotyping strategy, see Figure S2A (Figure S2A). See **Table 1**  Oligonucleotides used in this studyARID1A-5″ARID1A-flank. guideRNA A,BARID1A-flank. guideRNA CARID1BATF3ATMATRCDKN1ACHEK1DUSP1ETAA1FGF4FOSGADD45BGAPDHID2MLH1P53SMARCA4SMARCB1TOP2ATOPBP1TP53BP1XPCZMYND11ARID1A genotypingARID1A guideRNA AARID1A guideRNA BARID1A guideRNA C

Paper: PMC7226530
